Paper: PMC7236515
Gene lists read by software from the paper's tables and supplementary files (Rummagene). Names were converted to human gene symbols, whatever the organism studied; row order is not kept.

Column: 13059_2020_2036_MOESM2_ESM.xlsx-Sheet1-TF
Caption: are expressed in E16.5m PGCs (Fig. 1g; Additional file 1: Figure S1D; Additional file **2**)  Additional file 2: Table S1. TFs whose motifs are enriched at E14.5m PGC DNAse-Hi sites that are expressed in E16.5m PGCs based on RNA-seq
Genes (48): ATF4, ATF7, BATF3, BMAL1, CREB3, CTCF, E2F1, E2F6, EBF1, EGR1, EGR4, ERF, ESRRA, ETS1, ETV6, GABPA, GLIS1, GLIS2, JUND, KLF13, KLF16, MAFK, MAX, MTF1, NFIA, NFIL3, NFYA, NFYB, NRF1, RARA, RARG, SMAD3, SP2, SP3, SREBF1, SREBF2, TCF3, TCF4, TFE3, TFEB, THAP1, THRA, USF1, USF2, XBP1, YY1, ZBTB49, ZNF740
